Paper: PMC11882760
Gene lists read by software from the paper's tables and supplementary files (Rummagene). Names were converted to human gene symbols, whatever the organism studied; row order is not kept.

Column: CPR-58-e13781.nxml-TABLE_1-E3s
Genes (5): FBXL19, TRIM31, TRIM16, PDLIM2, CUL3

Column: CPR-58-e13781.nxml-TABLE_2-DUBs
Genes (6): TNFAIP3, OTUD1, USP17L2, USP12, CYLD, USP5
